Source: Rummagene, which extracts columns of genes from supplementary tables. Genes are given as human symbols even where the study used another organism, and not in the table's order.

Genes (8): BCL2L13, CCSAP, CLEC14A, EGFR, FEM1C, KCNC4, SSBP3, TCHP
Column: 13058_2025_Article_2164.nxml-Table_2-Gene_Symbol

Genes (21): ASPHD1, BMP1, C3, CBLN2, CCN4, COL5A2, DPYSL4, ELAVL2, EPHB2, FBN2, FOXL2, HAO2, HOXD13, IL31RA, JCHAIN, LHX2, LMX1A, NTRK2, OLFM4, OR5P2, TTC7B
Column: 13058_2025_2164_MOESM6_ESM.xlsx-Table_S5-Unnamed_2; 13058_2025_2164_MOESM6_ESM.xlsx-Table_S5-Unnamed_3

Genes (790): ABL1, ACAN, ACKR2, ACKR4, ACTA2, ADAM33, ADAMTS2, AGRN, AGXT2, AIM2, AKNAD1, AKR1C3, ALB, ALDH1A1, ALDH1A2, ALDH1A3, AMH, AMPH, AOC2, AOC3, AOX1, APOA1, APP, ARHGEF2, ARRB1, ARRB2, ASF1B, ASMT, ASPM, AURKA, AURKB, AZU1, B4GALNT2, B4GALT1, BCAT1, BCAT2, BCKDHA, BCKDHB, BGLAP, BGN, BHLHE40, BHLHE41, BIN1, BIRC5, BMAL1, BMP2, BUB1, BUB1B, BUB3, CACNA1G, CACNA1H, CACNA1I, CALM3, CALML3, CALML4, CALML5, CALML6, CARD8, CASP1, CASP14, CASP5, CBL, CCDC40, CCL19, CCL20, CCL21, CCL22, CCN2, CCN4, CCNA1, CCNB1, CCR1, CCR3, CCR5, CCR6, CCR7, CCR8, CCR9, CCRL2, CD151, CD248, CD34, CD4, CD44, CD74, CDC25A, CDC25B, CDC45, CDC6, CDC7, CDCA2, CDCA8, CDK1, CDK2, CDKN1C, CDT1, CEACAM8, CENPA, CENPC, CENPE, CENPF, CENPH, CENPO, CENPT, CEP55, CES1, CH25H, CHEK1, CHEK2, CHRNA1, CHRNB1, CHRND, CKAP2L, CKAP5, CLOCK, CLSPN, CNP, COL11A1, COL17A1, COL1A1, COL1A2, COL3A1, COL4A1, COL5A1, COL5A2, COL6A1, COL6A2, COL6A3, COMP, COMT, CP, CRTAP, CRY1, CTDSP1, CTH, CTSB, CTSG, CTSL, CTSS, CX3CR1, CXCL10, CXCL11, CXCL12, CXCL13, CXCL8, CXCL9, CXCR1, CXCR2, CXCR3, CXCR4, CXCR5, CXorf66, CYP11A1, CYP1A1, CYP1A2, CYP1B1, CYP26A1, CYP26B1, CYP26C1, CYP27A1, CYP2A6, CYP2B6, CYP2C18, CYP2C8, CYP2C9, CYP2S1, CYP3A4, CYP3A5, CYP3A7, CYP3A7-CYP3A51P, CYP46A1, CYP4A11, CYP4A22, CYP51A1, CYP7A1, CYP7B1, DAB1, DBF4, DBH, DCN, DDC, DDT, DHCR24, DHCR7, DLG4, DLGAP5, DLK1, DNAH1, DNAH5, DNAI1, DNM1, DNM2, DNM3, DNMT1, DNMT3A, DNMT3B, DOCK4, DPP4, DSN1, DST, EEF2, EFNA1, EFNA2, EFNA3, EFNA4, EFNA5, EFNB1, EFNB2, EFNB3, EGF, EGFR, EGR2, EHMT2, EIF1AX, EIF1AY, EIF5B, EP300, EPHA1, EPHA2, EPHA4, EPHB2, EPHX1, ERG28, ERV3-1, ERVFRD-1, ERVW-1, ESPL1, ESR1, ESR2, F8, FANCE, FASLG, FBLN1, FBLN2, FBLN5, FBN1, FCGR1A, FDFT1, FEN1, FGA, FGB, FGF2, FGG, FIS1, FLG, FLG2, FLT3LG, FMOD, FN1, FOXC1, FOXF1, FOXL2, FOXM1, GABPB1, GAPDH, GATA4, GCLC, GCLM, GINS1, GINS2, GINS3, GINS4, GJA1, GNA11, GNA12, GNA13, GNAI1, GNAI2, GNAI3, GNAQ, GNAS, GNB1, GP2, GP6, GPC3, GRIA1, GRIA2, GRIA3, GRIA4, GRIP1, GRIP2, GRM7, GSDMD, GSTA1, GSTA2, GSTA3, GSTA4, GSTA5, GSTM1, GSTM2, GSTM3, GSTM4, GSTM5, GSTO1, GSTO2, GSTP1, GSTT2B, H3-3A, H3-3B, H3-4, H3-5, H3-7, H3C1, H3C11, H3C12, H3C13, H3C14, H3C15, H3C2, H3C3, H3C4, H3C6, H3C7, H3C8, HCLS1, HDAC1, HDAC3, HELLS, HGF, HJURP, HLA-DMA, HLA-DMB, HLA-DOA, HLA-DPA1, HLA-DPB1, HLA-DQA1, HLA-DQA2, HLA-DQB1, HLA-DQB2, HLA-DRA, HLA-DRB1, HLA-DRB5, HMGA1, HMGA2, HMGCR, HMGCS1, HPGDS, HS3ST3A1, HS3ST3B1, HSD17B1, HSD17B12, HSD17B2, HSD17B7, HSD17B8, HSPB3, HSPG2, ICA1, ICAM1, IDE, IDI1, IDO1, IDO2, IFI16, IFI35, IGF1R, IGF2, IGF2BP1, IGF2BP2, IGF2BP3, IGF2R, IGFBP1, IGFBP2, IGFBP3, IGFBP4, IGFBP5, IGFBP6, IGFBP7, IGSF11, IL18, IL1B, IL4I1, ILK, INCENP, INS, INSR, IRS1, ITGA1, ITGA2, ITGA2B, ITGA3, ITGA4, ITGA5, ITGA6, ITGA8, ITGA9, ITGAV, ITGB1, ITGB3, ITGB4, ITGB5, ITGB6, ITGB7, ITGB8, ITSN1, KAT5, KIF11, KIF14, KIF15, KIF18A, KIF20A, KIF21A, KIF2C, KIFBP, KIFC1, KNL1, LAMA3, LAMA4, LAMB3, LAMC2, LBR, LCN2, LEFTY2, LGALS3, LGALS3BP, LGMN, LIG1, LIMS1, LOX, LOXL1, LRP6, LRP8, LRRK2, LRTOMT, LSS, LTBP1, LTF, LUM, LYZ, MAD2L1, MAG, MAOA, MAOB, MAPK1, MAPRE3, MAPT, MATCAP1, MBP, MCM10, MCM2, MCM4, MCM5, MCM6, MCM7, MCM8, MCM9, MCMBP, MCMDC2, MED1, MEFV, MELK, MGST1, MGST2, MGST3, MIF, MIS12, MKI67, MMP3, MMP9, MOG, MPO, MRNIP, MRPL12, MRPL17, MRPL19, MRPL20, MRPL21, MRPL27, MRPL32, MRPL33, MRPL36, MRPL9, MRPS16, MRPS6, MRPS9, MSMO1, MX1, MYBL2, MYOC, MYOM2, NAIP, NALCN, NALF1, NANOS2, NAT1, NAT2, NCAPG, NCK2, NCOA2, NCOR1, NCOR2, NDC80, NEK2, NFIL3, NGEF, NID1, NLRC4, NLRP1, NLRP12, NLRP2, NLRP3, NLRP6, NLRP7, NLRP9, NME8, NOP58, NOS1, NPAS2, NR0B1, NR0B2, NR1D1, NR5A1, NSDHL, NSL1, NTRK1, NUF2, NUFIP1, ODAD1, ODAD2, ODAD3, ODAD4, ORC1, ORC2, ORC3, ORC4, ORC5, ORC6, P3H1, PARN, PARVA, PARVB, PARVG, PBK, PCNA, PCOLCE, PDCD11, PER2, PER3, PF4V1, PGF, PHF11, PICK1, PIH1D1, PIK3CA, PIK3CB, PIK3CD, PIK3R1, PIK3R2, PIK3R3, PITX2, PKN1, PKN2, PLEC, PLG, PLK1, PLP1, PLXNA2, PMF1, PNLDC1, PNMT, POLA1, POLA2, POLE, POLE2, POSTN, PPARGC1A, PPIB, PPIG, PPP1CC, PRIM1, PRIM2, PRKACA, PRKACB, PRKACG, PRKCA, PRTN3, PSTPIP1, PTH1R, PTH2, PTH2R, PTHLH, PTK2, PXN, PYCARD, RAC1, RAC3, RACK1, RAPSN, RASA1, RELN, RFC3, RFC5, RNASE3, RPA1, RPA2, RPL10A, RPL10L, RPL11, RPL12, RPL13, RPL13A, RPL14, RPL15, RPL17, RPL17-C18orf32, RPL18, RPL18A, RPL19, RPL21, RPL22, RPL22L1, RPL23, RPL23A, RPL24, RPL26, RPL26L1, RPL27, RPL27A, RPL28, RPL29, RPL3, RPL31, RPL32, RPL34, RPL35, RPL35A, RPL37, RPL37A, RPL38, RPL39, RPL3L, RPL4, RPL5, RPL6, RPL7, RPL7A, RPL7L1, RPL8, RPL9, RPLP1, RPS10, RPS10-NUDT3, RPS11, RPS12, RPS13, RPS15, RPS16, RPS17, RPS18, RPS19, RPS2, RPS20, RPS21, RPS23, RPS24, RPS25, RPS27, RPS27A, RPS27L, RPS28, RPS29, RPS3, RPS3A, RPS6, RPS6KA1, RPS6KA2, RPS6KA3, RPS6KA6, RPS8, RPS9, RPSA, RRM1, RSAD1, RSRC1, RUNX1, SC5D, SDC1, SDC2, SDC4, SDS, SDSL, SEMA6B, SERPINH1, SGO1, SH3GL2, SH3KBP1, SHH, SKA1, SKA3, SLC35B2, SMAD2, SMAD3, SMAD4, SNX9, SOX10, SOX9, SPAG5, SPARC, SPC24, SPC25, SPP1, SQLE, SRC, SRR, SRY, SSRP1, STAR, STAT3, SULT2A1, SULT4A1, SV2A, SV2B, SV2C, SVBP, SYP, SYT1, TGFB1, TGFBI, TGM2, TH, THBS1, TICRR, TIMELESS, TIMP1, TIPIN, TLN1, TLN2, TLR4, TM7SF2, TNF, TOP2A, TPX2, TRIM28, TRIO, TRPC1, TRPC4, TRPC5, TSPAN7, TTK, TUBA1A, TUBA1B, TUBA1C, TUBA3D, TUBA3E, TUBA4A, TUBA8, TUBAL3, TUBB2B, TUBB3, TUFM, TYMS, UBA52, UGT1A1, UGT1A10, UGT1A3, UGT1A4, UGT1A5, UGT1A6, UGT1A7, UGT1A8, UGT1A9, UGT2A2, UGT2A3, UGT2B10, UGT2B11, UGT2B15, UGT2B17, UGT2B28, UGT2B4, UGT2B7, UHRF1, UNC79, UNC80, USP7, VASH2, VCAM1, VCL, VHL, VLDLR, VSIR, VTN, VWF, WDHD1, WDR18, WDR76, WT1, YES1, YWHAE, ZNHIT3, ZNHIT6, ZWINT
Column: 13058_2025_2164_MOESM6_ESM.xlsx-Table_S7-Table_S7_Node_and_the_corresponding_topology_in_the_PPI_network_of_86_deregulated_genes_between_FAs_and_PTs; 13058_2025_2164_MOESM6_ESM.xlsx-Table_S7-Unnamed_8

Genes (43): ABLIM1, ACSS2, AKAP1, BIRC3, C3, CA2, CSF1, CYP4X1, DYNLL2, ENPP4, FCER1A, FCN3, FDFT1, FGFR2, FMO2, FOSL1, FUT1, GLRA3, GSTO2, HERPUD1, INMT, JCHAIN, KLHL30, LEAP2, MAP1LC3C, MED31, MET, NTRK2, OR51I1, OR52D1, OR5P2, OXTR, PBX3, PDLIM5, PERP, PIP, RPP21, SLC10A1, SPARCL1, STEAP4, TAT, TNFSF8, TNXB
Column: 13058_2025_2164_MOESM6_ESM.xlsx-Table_S9-Unnamed_1; 13058_2025_2164_MOESM6_ESM.xlsx-Table_S9-Unnamed_2

Genes (83): ACAN, ARHGAP24, ASB18, ASPHD1, ATP2B3, B4GALNT1, BCAT1, BIN1, BMP1, CACNA1E, CLCN4, CMKLR1, CNTNAP2, COL26A1, COL5A1, COL5A2, COL6A1, COL7A1, COL9A3, CSMD1, CXCL9, CYFIP2, CYP26B1, CYP27C1, DAB1, DBH, DNAH2, DNM1, DOK6, DPYSL4, EFNB1, EMILIN2, EPHA4, EPHB2, ESPNL, FAM20C, FBN2, FBXO43, FOXL2, GABRQ, GATA6, GDNF, GPR173, HS3ST3B1, IFI6, IL31RA, KIF26B, KIRREL2, LHX2, MARK1, MMP14, MOV10L1, MSX1, MYH13, MYH3, MYH4, PAX3, PITX2, PPFIA4, PRMT8, PTPN5, PXDN, ROBO1, ROBO2, ROR2, RTN4R, S1PR3, SALL1, SAMD11, SDK1, SDR9C7, SEMA5B, SEMA6C, SLITRK2, SOX11, SPON2, SULT4A1, TGFBI, TNIP3, TRIM71, TRPA1, TTYH3, ZFHX4
Column: 13058_2025_2164_MOESM6_ESM.xlsx-Table_S9-Unnamed_4; 13058_2025_2164_MOESM6_ESM.xlsx-Table_S9-Unnamed_5

Genes (144): ADH1A, ADO, ADORA1, AHNAK2, AJAP1, ALDH1A1, ALDH1A2, ALG11, BDNF, CACNB4, CALCOCO2, CARM1, CBFA2T3, CCDC186, CDYL2, CHRNA6, CHRNE, CLDND1, CLEC5A, CLN5, CNR1, CNR2, COL4A4, COL9A1, CRHR2, CWF19L2, DCT, DSC3, EIF1B, EPGN, FAM3D, FBLN1, FGF7, FOS, FOSB, FRMD6, FRMD8, GABRB2, GALNTL6, GATD1, GFI1, GGA1, GLP2R, GNG7, GP1BA, GPRC5B, GRIA1, GRIA2, GRIK2, GRIN2B, GRM7, HDAC4, HIF3A, HRH1, HRH4, IVD, JMJD8, KCNJ16, KCNJ2, KCNJ6, KREMEN1, KRT13, KYNU, LIF, LRAT, LRRC7, MAP2, MITF, MMP7, MRPL49, MSH4, MXRA7, MYADM, MYH13, MYOM2, MYOZ2, NDUFV3, NF1, NFE2, NOS1, NPFFR1, NPLOC4, NSUN6, P2RX7, PCGF5, PDP2, PDSS2, PGM2L1, PHF19, PIK3AP1, PLA2G2C, PLA2G5, PLCB2, PLCB4, PMEL, POM121, PPFIA2, PPFIA4, PPP4R3B, PRDM1, PRKCB, PRPF31, PRR5, PRSS2, PRUNE1, PSME1, PTGER3, PTPN1, RAD9B, RASGRF1, RPE65, RPUSD3, RRP8, RXFP1, S100A4, S100P, SH3RF1, SLC13A2, SLC38A3, SLC38A5, SLC46A1, SLC6A14, SLC6A4, STPG4, SULT1A1, SV2C, SVIL, SYN1, SYNE3, TESK1, TFCP2L1, TLN1, TNF, TPCN1, TRIM16, TSPOAP1, UNC13C, UPP1, VSTM4, WDR45B, YPEL4, ZNF37A, ZNF518A, ZNF646
Column: 13058_2025_2164_MOESM6_ESM.xlsx-Table_S12-Unnamed_1; 13058_2025_2164_MOESM6_ESM.xlsx-Table_S12-Unnamed_2

Genes (145): ACOXL, ACTB, ADAMTS8, AGBL4, ANKRD29, ANLN, APIP, AREG, ATAD2, AVEN, BMPR1B, C18orf54, C2CD4C, CBX3, CCNB1, CCT2, CCT5, CCT6A, CCT8, CDC45, CDCA8, CENPF, CENPP, CILP2, CKAP5, CXXC5, CYP26B1, DECR1, DEPDC1, DGAT1, DHFR, DNAH12, DNMT1, DSN1, DTL, E2F7, EBF1, EDARADD, EGFR, EHMT2, EIF3J, ELOB, EYA4, FAM111B, FOXM1, FPR3, FRYL, GINS1, GLB1L2, GMNN, GNAS, GPAT2, GPC4, GRM2, H1-2, H1-3, H2AC11, H2AC12, H2BC10, H3-3A, H3C10, HAGHL, HDAC2, HLA-DRB1, HLA-DRB5, HMGB2, HSD17B3, HSP90AB1, INVS, ITPR1, KDM1A, KIF15, KIF20A, KIF2C, KIF4A, KNL1, KNTC1, LBR, LEF1, LMNB1, LMNB2, MCM2, MCM3, MCM4, MCM6, MCM7, MFAP2, MYC, NBN, NCAPD2, NCAPG, NOB1, NOTCH1, NSD2, NSUN2, PCDHA11, PCDHGA7, PIK3CA, PITPNM2, PLEKHH3, PLK1, POLE, PPP1CA, PPP2R5D, PRELID1, PRKDC, PRKG2, PSMB1, PTGIS, RACGAP1, RAD21, RAD51AP1, RCOR2, RDH5, RECQL4, RFC2, RGS13, RMI2, RNF212, RRM1, SCML2, SEMA3B, SFMBT1, SGO1, SKA1, SLC6A13, SMAD3, SMC4, SNRPB, SNRPD1, SPC24, STMN1, SUB1, SYT13, TCP1, TGFA, TOP2A, TOPBP1, TPX2, TUBB6, UBE2C, WDR75, WDR97, ZNF682, ZWINT
Column: 13058_2025_2164_MOESM6_ESM.xlsx-Table_S12-Unnamed_4; 13058_2025_2164_MOESM6_ESM.xlsx-Table_S12-Unnamed_5

Genes (12): AGMO, ENO2, FBN2, FOSL1, HOXA13, IFI6, MSX1, NRK, SCGB1D2, SCGB2A2, SOX11, TRERF1
Column: 13058_2025_2164_MOESM6_ESM.xlsx-Table_S13-Unnamed_1; 13058_2025_2164_MOESM6_ESM.xlsx-Table_S13-Unnamed_2

Genes (82): ABCA6, ABCA8, ABLIM1, ACKR2, ADAMTS4, ADH1C, ADHFE1, ADIRF, ADRB2, APOD, ARHGEF5, ASPM, BIRC5, BNIPL, C11orf87, CAMSAP3, CASZ1, CD79A, CEMIP2, CTHRC1, CXCL14, DDX27, DLEC1, DLGAP5, DMD, DMKN, DNAAF1, EFHD1, ERBB3, EVPL, FAM110C, FMO2, FOLR1, GCNT2, GRHL1, GRHL2, GSTO2, HEPACAM2, HOXA5, ITGB4, KRT3, LCN12, LGR6, LMNA, LMX1B, LRP2, LRRC26, MPPED2, MUC16, MUC20, MYO5C, NTRK2, OR2A4, OR2A7, OR5P2, PCSK1, PDGFD, PGR, PI16, PIP5K1B, PKIB, PKP2, PLOD2, PTPRCAP, RASSF6, RNF39, ROPN1B, RORC, SEPTIN1, SHANK2, SHROOM3, SMOC2, SORBS2, SOX10, SPDEF, SPOCD1, SYNE4, TESMIN, THSD4, TTC22, VIPR1, ZNF296
Column: 13058_2025_2164_MOESM6_ESM.xlsx-Table_S14-Unnamed_1; 13058_2025_2164_MOESM6_ESM.xlsx-Table_S14-Unnamed_2

Genes (531): ABL1, ACKR2, ACTB, ACTN1, ACTN4, ADCYAP1, ADH1A, ADH1B, ADH1C, ADORA2A, ADRB1, ADRB2, ADRB3, AGRN, AKAP12, ALB, ALDH1A1, ALDH2, AMN, ANKRA2, ANLN, AOX1, APOA1, APOA2, APOD, APOE, AREG, ARF6, ARRB1, ARRB2, ARRDC3, ASPM, ATG5, AURKA, AURKB, AURKC, AVP, AWAT2, B3GNT2, B3GNT3, B4GALT1, B4GALT3, B4GALT4, BANF1, BCO1, BDNF, BIRC5, BLK, BLNK, BMAL1, BMP4, BOC, BRCA1, BTC, BTK, BUB1, BUB1B, CACNA1C, CAMKMT, CAMSAP3, CASP3, CASP6, CASP9, CAV3, CCL17, CCL19, CCL2, CCL21, CCL22, CCL27, CCL3, CCL4, CCL7, CCL8, CCNB1, CCNB2, CD151, CD19, CD22, CD79A, CD79B, CDC45, CDCA3, CDCA5, CDCA8, CDK1, CDK5RAP2, CDKN3, CDON, CENPA, CENPE, CENPF, CEP152, CEP55, CLCN5, CLU, COL17A1, COLGALT1, COLGALT2, COMT, CPAP, CTNNA3, CTNNAL1, CTTN, CUBN, CXCL12, CXCL9, CYP1A1, CYP1A2, CYP1B1, CYP26A1, CYP27C1, CYP2A13, CYP2A6, CYP2C9, CYP2D6, CYP3A4, DAB2, DCN, DGAT1, DHH, DIABLO, DLG4, DLGAP1, DLGAP2, DLGAP3, DLGAP5, DMD, DNAAF1, DNAAF2, DNAH11, DNAH5, DNAI1, DSC2, DSC3, DSG1, DSG2, DSG3, DSP, DST, DTNA, DTNB, DYSF, ECT2, EDNRB, EFNA1, EFNA5, EGF, EGFR, EGR2, EMD, EPHX1, ERBB2, ERBB3, ERBB4, EREG, ESPL1, ESR1, EVPL, FGF2, FKBP10, FKBP4, FKBP5, FLNA, FMO2, FOS, FOSB, FOSL1, FOSL2, FOXM1, FOXP3, FRS2, FUT2, FUT3, FUT4, FUT5, FUT6, FUT9, FYN, GAB1, GAS1, GC, GCG, GCNT2, GDNF, GIPC1, GJA1, GNAI1, GNAI2, GNAI3, GNAS, GNB1, GNG2, GPX4, GRB7, GRK2, GRK5, GRK6, GSN, GSR, GSS, GSTO2, GSTP1, GSTT2B, GZMB, H1-5, HBEGF, HCLS1, HDAC2, HGF, HJURP, HMMR, HOMER1, HOXA5, HOXA6, HOXA7, HOXB5, HOXB6, HOXB7, HOXD4, HPGDS, HSP90AA1, HSP90AB1, HSPA4, IFI35, IFI44, IFI44L, IFI6, IFIT1, IFIT3, IGF1R, IGLL1, IGLL5, IHH, IL17A, INCENP, INPP5B, INPP5E, INPP5F, INS, IRF9, IRS1, ISG15, ITGA1, ITGA2, ITGA3, ITGA5, ITGA6, ITGAV, ITGB4, JAK1, JAK2, JUN, JUNB, JUND, JUP, KASH5, KCNJ10, KIF11, KIF14, KIF15, KIF18A, KIF20A, KIF2C, KIF4A, KIF5B, KIFC1, KIFC3, KNTC1, KRAS, LAMA2, LAMA3, LAMA4, LAMB3, LAMC2, LCN1, LCN2, LDLRAP1, LEMD3, LGALS3, LGR4, LGR5, LGR6, LIPA, LMNA, LMNB1, LMNB2, LRAT, LRP1, LRP2, LRPAP1, LRTOMT, LTF, LYN, MACF1, MAD2L1, MADCAM1, MAG, MAOA, MAOB, MAPK11, MAPK12, MAPK13, MAPK14, MAPK8, MAPK9, MAPRE1, MATK, MBP, MCPH1, MELK, MET, MITF, MKI67, MS4A1, MSLN, MSX1, MSX2, MUC12, MUC13, MUC15, MUC16, MUC17, MUC20, MUC3A, MUC4, MUC5AC, MUC5B, MUCL1, MX1, NCAPG, NCOA2, NCOA3, NCOR1, NCOR2, NDC80, NEK2, NFATC4, NGF, NGFR, NHERF1, NLGN1, NLGN3, NLGN4X, NOS1, NR3C1, NRG1, NRG2, NRG3, NRG4, NRIP1, NRXN1, NTF3, NTF4, NTRK1, NTRK2, NUF2, OAS1, OAS2, OAS3, OASL, OCRL, PA2G4, PAX3, PAX5, PAX9, PBK, PCLAF, PCSK1, PDGFA, PDGFB, PDGFC, PDGFD, PDGFRA, PDGFRB, PGR, PGRMC1, PI4K2A, PI4K2B, PI4KA, PI4KB, PIK3C2B, PIK3C2G, PIK3CA, PIK3CB, PIK3CD, PIK3CG, PIK3R1, PIK3R2, PIK3R3, PIP4K2A, PIP4K2B, PIP4K2C, PIP4P1, PIP4P2, PIP5K1A, PIP5K1B, PIP5K1C, PIP5KL1, PKP2, PLCG2, PLEC, PLEKHA7, PLK1, PLOD2, PLOD3, PNPLA4, POMC, POU2AF1, POU3F1, POU3F2, PPL, PRC1, PRDX6, PRKACA, PRKACB, PRKACG, PRX, PTCH1, PTCH2, PTEN, PTK2, PTPN11, PTTG1, RAC2, RAC3, RACGAP1, RAMP2, RETSAT, RHOA, RNF41, ROCK1, ROCK2, RORA, RORB, RORC, RRM2, RSAD2, RSPH4A, RSPH9, RSPO1, RSPO2, RSPO3, RSPO4, SAG, SCGB1D2, SCGB2A1, SCGB2A2, SCIN, SCN5A, SEPTIN1, SEPTIN10, SEPTIN11, SEPTIN12, SEPTIN2, SEPTIN3, SEPTIN4, SEPTIN5, SEPTIN6, SEPTIN7, SEPTIN8, SEPTIN9, SGCA, SGCB, SGCD, SGCE, SGCG, SH2B1, SH2B2, SH2B3, SHANK1, SHANK2, SHC1, SHC2, SHC3, SHC4, SHH, SMARCA4, SNTA1, SNTB2, SNTG1, SNTG2, SNX27, SORT1, SOX10, SPAG5, SPC24, SRC, SREBF1, SSPN, STAT1, STAT3, STIL, SUN1, SUN2, SYK, SYNE1, SYNE4, SYNJ1, SYNJ2, TBX21, TG, TGFA, TIAM1, TK1, TMEM43, TMPO, TOP2A, TP53, TPX2, TTK, TTR, TUBA1A, TUBB2B, TXNDC12, UBE2C, USP20, USP33, UTRN, VCL, VIP, VIPR1, VIPR2, VPREB1, VPREB3, WASL, WDR62, XAF1, XIAP, ZMPSTE24, ZWINT
Column: 13058_2025_2164_MOESM6_ESM.xlsx-Table_S16-Table_S16_Node_and_the_corresponding_topology_in_the_PPI_network_of_99_pathogenic_genes; 13058_2025_2164_MOESM6_ESM.xlsx-Table_S16-Unnamed_8

Paper: PMC12683819
